Gene lists read by software from the paper's tables and supplementary files (Rummagene). Names were converted to human gene symbols, whatever the organism studied; row order is not kept.

Genes (7): STAT1 STAT2 STAT3 STAT4 STAT5A STAT5B STAT6
Column: main.nxml--TLR
Caption: the STAT1 mRNA level was upregulated with a fold-change of 3.090 (P = 9.25E-11, **Table 1**)  The mRNA levels of STAT family in HNSC (ONCOMINE)STAT1STAT2STAT3STAT4STAT5ASTAT5BSTAT6

Genes (13): BCL6 CCL2 CD163 CD19 CD3D CD86 CD8A FOXP3 GATA3 HLA-DPB1 KIR2DL1 OCA2 STAT3
Column: main.nxml--Biomarkers
Caption: the STAT1 mRNA level was upregulated with a fold-change of 3.090 (P = 9.25E-11, **Table 1**)  The mRNA levels of STAT family in HNSC (ONCOMINE)STAT1STAT2STAT3STAT4STAT5ASTAT5BSTAT6

Paper: PMC7736982
